Gene lists read by software from the paper's tables and supplementary files (Rummagene). Names were converted to human gene symbols, whatever the organism studied; row order is not kept.

Genes (2051): A1BG AADACL2 AADAT AAMDC AARS1 AARSD1 ABCA1 ABCA13 ABCA7 ABCC3 ABCC4 ABCC9 ABI3BP ABLIM3 ABRACL ACACB ACAT2 ACE ACKR3 ACOT1 ACOT2 ACP7 ACSBG1 ACSL4 ACSL5 ACTL8 ADAD2 ADAM12 ADAM19 ADAM2 ADAM32 ADAMTS1 ADAMTS10 ADAMTS15 ADAMTS18 ADAMTS20 ADAMTS6 ADAMTSL1 ADAMTSL3 ADAMTSL4 ADAMTSL5 ADARB2 ADCY1 ADCY4 ADCY9 ADD2 ADD3 ADGRB2 ADGRD1 ADGRF3 ADGRF5 ADGRG1 ADGRG2 ADGRL2 ADI1 ADIPOR2 ADM ADM2 ADRA2A ADRB1 AEBP1 AGA AGBL1 AGMAT AGPAT4 AGPS AGR2 AGR3 AGTRAP AHCYL2 AHDC1 AHNAK2 AHRR AK1 AK6 AKAP9 AKNAD1 AKR1B1 AKR1B10 AKR1C2 AKT3 ALDH1L2 ALDH2 ALDOC ALOX12 ALPP AMACR AMOT AMTN AMY2B ANAPC13 ANGPT2 ANGPTL4 ANGPTL6 ANK1 ANK2 ANKDD1B ANKH ANKLE1 ANKRD12 ANKRD2 ANKRD31 ANKRD33B ANKRD37 ANKRD9 ANKS6 ANO1 ANO4 ANO7 ANOS1 ANPEP ANXA1 AOC3 AOX1 APAF1 APOBEC3B APOBEC3C APOBR APOE APOLD1 ARG2 ARHGAP24 ARHGAP29 ARHGAP36 ARHGEF19 ARHGEF25 ARHGEF33 ARHGEF37 ARHGEF38 ARHGEF40 ARHGEF6 ARID5A ARK2C ARL6 ARMC2 ARMCX2 ARMH1 ARNT2 ARPIN ARRDC4 ARSB ARSJ ART4 ASAP3 ASCL1 ASNS ASPH ASPHD1 ASPM ASS1 ASTL ATF1 ATF6 ATP10D ATP12A ATP13A4 ATP1A3 ATP2B2 ATP2B4 ATP2C2 ATP6V1B1 ATP6V1E2 ATP6V1G2 ATP7B ATP8B3 ATP8B4 ATP9B ATRIP AUTS2 AVEN AVPR2 AZGP1 AZIN2 B3GNT4 B3GNT5 B3GNT8 B4GALNT1 B4GALNT3 B4GAT1 BAD BANK1 BARX2 BBOF1 BCAT1 BCL2 BCL2L15 BCORL1 BDH2 BDKRB2 BEST1 BEX2 BMP1 BMP2 BMP4 BMP5 BMP6 BMP7 BMPER BMPR1B BNIPL BOC BOD1L1 BORCS7 BPGM BPIFB1 BRCA2 BRCC3 BRINP2 BRSK2 BTN3A2 C11orf65 C12orf60 C12orf75 C1QL1 C1QTNF12 C1QTNF9B C1R C1orf105 C1orf116 C1orf226 C1orf53 C20orf96 C22orf23 C2CD4C C2orf72 C3 C3orf49 C3orf80 C4orf46 C5 C5AR1 C6orf141 C6orf163 C8orf44-SGK3 C8orf58 C9orf152 C9orf72 CA12 CA13 CA3 CA8 CAB39L CACNA1C CACNA1I CACNA2D4 CACNB1 CACNB2 CACNB3 CACNG1 CADM4 CADPS2 CALB2 CALCR CALD1 CALHM1 CALML4 CAMK1 CAMK2B CAMKK1 CAMP CAPG CAPN12 CAPN13 CAPN5 CAPS2 CARD9 CARHSP1 CARNS1 CARS1 CASKIN1 CASP1 CASP10 CASP14 CASP3 CASP4 CASQ2 CASTOR1 CATIP CATSPERB CAV1 CAV2 CAVIN1 CAVIN3 CBARP CBFA2T3 CBS CBY2 CBY3 CC2D2B CCDC102A CCDC122 CCDC136 CCDC18 CCDC183 CCDC184 CCDC192 CCDC24 CCDC68 CCDC74B CCDC85A CCDC88A CCDC88B CCDC88C CCDC92B CCDC9B CCK CCL20 CCM2L CCN5 CCNE1 CCNJL CCR7 CCT6B CD22 CD36 CDC14A CDC42EP2 CDCA7L CDCP1 CDH11 CDH13 CDH18 CDH2 CDH26 CDH4 CDH8 CDHR2 CDK14 CDKL3 CDON CDR2 CDR2L CDSN CEACAM5 CEBPG CELF4 CEMIP CENPE CEP112 CEP126 CEP170 CEP290 CERS1 CERS3 CES1 CES3 CFAP126 CFAP298-TCP10L CFAP47 CFAP54 CFAP58 CFAP69 CFAP74 CFAP91 CFAP92 CGA CHAC1 CHADL CHCHD10 CHD5 CHGA CHI3L2 CHRNA7 CHRNA9 CHRNB1 CHRNB4 CHST3 CIB2 CIMIP5 CIRSR CITED4 CKAP2L CKB CLDN1 CLDN6 CLDND2 CLEC3A CLEC4F CLGN CLIP2 CLMP CLSTN3 CLTCL1 CLTRN CMPK2 CMTM3 CMTM7 CNGB1 CNGB3 CNIH2 CNN3 CNNM1 CNNM2 CNTN3 COBLL1 COL12A1 COL16A1 COL17A1 COL1A1 COL1A2 COL21A1 COL23A1 COL28A1 COL3A1 COL4A2 COL4A3 COL4A4 COL4A5 COL6A1 COL6A3 COL7A1 COL8A1 COL9A3 COLEC10 COLEC12 COLGALT2 COMMD10 COMMD3-BMI1 COPZ2 CORO2A COXFA4L2 CPA4 CPNE4 CPTP CPXM1 CRABP2 CRACR2A CRACR2B CRCT1 CREB3L1 CRHR1 CSF1 CSF1R CSPG5 CT45A10 CTAGE15 CTF1 CTNNA3 CTSS CTTNBP2 CTXN1 CX3CL1 CXADR CXCL11 CXCL12 CXCL17 CXCL3 CXCL8 CXCR4 CYB5R4 CYP1A1 CYP24A1 CYP26B1 CYP27B1 CYP2D6 CYP2E1 CYP2J2 CYP4B1 CYS1 DAB2 DBN1 DCPS DCX DDIT3 DDIT4 DDO DDX60L DEGS2 DENND3 DENND5B DENND6B DEPDC1B DEPDC4 DEPDC7 DEPP1 DES DGKI DHCR24 DHRS2 DIAPH2 DIRAS1 DISP2 DKK3 DLG4 DLGAP3 DLL4 DLX1 DLX2 DLX3 DMD DMGDH DMP1 DNAAF1 DNAAF5 DNAH3 DNAJB13 DNAJC12 DNALI1 DNM3 DNMBP DOC2A DOC2B DOCK11 DOCK3 DPF1 DPY19L1 DPYD DPYSL2 DPYSL5 DQX1 DRAXIN DRC10 DRC9 DRP2 DSC2 DSEL DSG1 DSPP DTWD2 DTX4 DUS3L DUS4L-BCAP29 DUSP18 DUSP2 DUSP9 DUX4 DYRK3 DYRK4 E2F5 ECHDC1 ECHDC2 ECT2 EDA EDIL3 EDN1 EEA1 EFCAB3 EFCC1 EFEMP1 EFHD1 EFNA2 EFNA5 EFNB3 EFS EGF EGFLAM EGR2 EHD2 EIF4EBP1 ELFN2 ELMO1 ELOVL2 ELOVL4 ELP3 EMC10 EMID1 EMILIN3 EML5 EMX1 ENKD1 ENO2 ENO4 ENPP1 ENPP3 ENTREP1 ENTREP3 EPAS1 EPDR1 EPGN EPHA10 EPHA3 EPHA4 EPHA7 EPHB3 EPHX4 EPRS1 ERBB4 ERGIC1 ERLEC1 ERLIN2 ESF1 ETNK2 ETV1 ETV5 EVA1A EVPLL F2R F2RL1 F3 F5 F7 FAAH2 FAM117A FAM124A FAM131C FAM133A FAM149A FAM184A FAM229B FAM241A FAM3B FAT2 FAT4 FBLN2 FBLN7 FBN3 FBXL6 FBXO2 FBXO27 FBXO41 FBXO44 FCGBP FCGR1A FCGR2B FCGRT FCMR FGD2 FGF11 FGF12 FGF2 FGFR1 FHAD1 FHL2 FHL3 FILIP1L FKBP1B FKBP7 FLG FLRT3 FLT3LG FMNL2 FN1 FN3K FNDC10 FOLR1 FOS FOXC1 FOXC2 FOXD2 FOXD4L5 FOXI1 FOXO4 FRMD3 FRMD7 FSCN1 FSD1 FSIP2 FST FSTL1 FSTL4 FUOM FUT3 FUT7 FXYD5 FXYD6 FYB2 FZD2 FZD4 FZD7 GAB2 GABARAPL1 GABBR2 GABRA3 GABRP GAGE12E GAL3ST1 GAL3ST2 GALK1 GALM GALNT10 GALNT12 GALNT14 GALNT18 GALNT4 GALNTL6 GARS1 GAS6 GASK1B GATA2 GATC GBX2 GCA GCNA GCNT2 GCOM1 GDAP1L1 GDF7 GDPD5 GEM GFPT2 GFRA1 GFRA3 GGCT GGN GGTLC3 GHR GID4 GJA1 GJB2 GJB7 GLIS2 GLIS3 GNA14 GNAI1 GNAO1 GNAZ GNPDA1 GNRH1 GOLGA4 GOLGA6L4 GOSR1 GP1BA GP2 GPC1 GPHN GPR137C GPR153 GPR155 GPR158 GPR176 GPR3 GPR35 GPR45 GPRIN1 GPSM1 GPT2 GPX1 GPX3 GPX8 GREM2 GRID1 GRID2IP GRIK2 GRIK4 GRIN3B GRK7 GRM4 GRPEL2 GSAP GSC GSDMC GSDMD GSDME GSG1L GSTP1 GTF2IRD2 GTF2IRD2B GUCA1B GUCY1A1 GUCY1A2 GULP1 GZMM H2AC11 H2AC20 H2AC25 H2BC11 H2BC13 H2BC17 H2BC18 H2BC26 H2BC4 H2BC6 H2BC7 H2BC8 H3C1 H3C12 H3C3 H4C14 H4C4 HACD4 HAL HAS3 HAVCR2 HBEGF HCAR1 HCAR2 HCAR3 HCFC1R1 HDAC9 HEG1 HELZ2 HERC5 HERPUD1 HES2 HEY2 HHIP HHIPL1 HIC1 HINT2 HIVEP3 HLX HMCN1 HMGA2 HMGCLL1 HMMR HMOX1 HMX3 HNF4G HOXA3 HOXB6 HOXC4 HOXC5 HPCA HPGD HPN HPSE HRCT1 HRH1 HRH3 HRK HS3ST3A1 HS3ST5 HS6ST2 HS6ST3 HSD11B1L HSD17B11 HSD17B6 HSF2BP HSPA12A HSPA6 HSPA8 HSPG2 HTR1D HTR1E HTR7 HTRA1 HUNK HYAL1 HYAL2 HYLS1 IARS1 ID1 ID2 ID3 IFI16 IFI44 IFI44L IFIH1 IFIT3 IFITM1 IFNAR2 IFNL1 IFNLR1 IFT25 IGDCC3 IGDCC4 IGF2BP2 IGFBP3 IGFBP5 IGFBP6 IGFBP7 IGFL1 IGFL4 IGSF1 IGSF8 IL11 IL11RA IL16 IL17C IL17RD IL17RE IL17REL IL1B IL20 IL20RA IL27RA IL2RB IL32 IL34 IL6ST IL7R INCA1 ING3 INHBA INHBC INHBE INIP INKA1 INO80C INPP4B INSYN1 INTU IQCC IQGAP2 IRAK2 IRF2BPL IRF6 IRS2 IRX2 IRX3 ISL2 ISM2 ITGA1 ITGA11 ITGA6 ITGB2 ITGB3 ITGB8 ITIH2 ITPRID1 ITPRIP IYD JAK2 JPH3 KATNAL1 KBTBD11 KCNAB2 KCNC4 KCND3 KCNE4 KCNG1 KCNH2 KCNH3 KCNH7 KCNIP3 KCNJ12 KCNJ4 KCNK12 KCNK13 KCNK2 KCNK5 KCNK7 KCNMA1 KCNN4 KCP KCTD17 KIAA1328 KIAA1549L KIF13B KIF1A KIF20B KIF3C KIF5C KIF7 KIRREL1 KLB KLC3 KLF13 KLF15 KLF7 KLHDC8B KLHDC9 KLHL13 KLHL29 KLHL30 KLK10 KLK5 KLK7 KLK8 KMO KPTN KRT1 KRT10 KRT13 KRT14 KRT15 KRT16 KRT17 KRT19 KRT37 KRT5 KRT6A KRT6B KRT6C KRT75 KRT78 KRT79 KRT81 KRTAP5-10 KRTDAP L1CAM LAMB1 LAMB3 LAMC2 LAPTM5 LASP1NB LBH LCORL LCP1 LDHB LDHD LDLRAD4 LEO1 LGALS7 LGI1 LGI2 LGR4 LHFPL2 LHFPL4 LHFPL6 LHX1 LHX2 LIAT1 LIFR LIMD2 LIMK1 LIN54 LIN7A LINC02210-CRHR1 LINGO4 LIPG LIPH LIX1L LKAAEAR1 LMCD1 LMO3 LMX1B LOC102724197 LONP1 LONRF3 LOX LPAR1 LPCAT4 LRATD2 LRFN1 LRFN2 LRFN5 LRP1 LRP12 LRP2 LRP2BP LRP8 LRRC10B LRRC20 LRRC3 LRRC39 LRRC4 LRRC42 LRRC46 LRRC4C LRRC8C LRRFIP2 LRRN1 LRTM2 LTB LTB4R LTBP2 LUZP1 LXN LYAR LYG1 LYN LYPD2 LYPD5 LYSMD1 LYSMD2 LYZL2 LZTS3 MAB21L3 MACROD2 MAF MAFF MAG MAGEA2B MAGEC3 MAGED4 MAGI2 MAGOHB MALRD1 MAML2 MAMSTR MANEAL MAP2 MAP3K1 MAP3K10 MAP4K2 MAP6D1 MAP9 MAPK11 MAPK12 MAPK8IP2 MAPKBP1 MAPT MARCHF3 MARS1 MAST1 MAST3 MAST4 MAT1A MATN2 MCAM MCHR1 MCHR2 MCMDC2 MCTS2 MDGA1 MEF2B MEGF10 MEIKIN MEIOC MEIS3 MERTK MESP1 METAP1D METTL14 METTL27 MEX3A MFAP2 MFSD2B MGAM MGAT3 MGAT5B MGST3 MIA2 MICAL1 MICB MID1IP1 MINDY4 MIOX MLF1 MLLT11 MMD MMP1 MMP13 MMP2 MMP9 MOK MORN3 MOSPD2 MOSPD3 MOV10L1 MPIG6B MPP3 MROH2A MRPS10 MRPS35 MSANTD1 MSANTD3-TMEFF1 MSC MSLN MSMB MSN MSRA MT-ND1 MT-ND2 MT1X MT2A MTARC2 MTCL1 MTHFD1L MTHFD2 MTHFD2L MTLN MTMR11 MTSS1 MUC16 MUC5AC MUC5B MXRA7 MXRA8 MYC MYCL MYCN MYEOV MYH15 MYLK2 MYRIP MYZAP N4BP2 N4BP2L1 NACAD NAGS NALF1 NANOS1 NAPA NAT1 NAT14 NAV1 NAV3 NBPF1 NBPF4 NBPF6 NCALD NCAM1 NCAPG NCAPH NCBP2L NCF2 NCMAP NCR3LG1 NDRG2 NDUFA7 NDUFAF2 NECAB1 NECAB3 NECTIN3 NEDD8-MDP1 NEK9 NELL2 NES NET1 NFATC4 NFE2 NGEF NHLH1 NHLH2 NHLRC4 NHS NIPAL2 NKAIN4 NLGN2 NLRC5 NLRP1 NLRP2B NLRP6 NMD3 NMNAT2 NOL4L NOL7 NOS1AP NOVA2 NPAS3 NPHP1 NPIPA2 NPIPA3 NPIPB9 NPTXR NPW NPY1R NPY5R NR6A1 NRGN NRM NRTN NRXN2 NSRP1 NT5C2 NT5E NT5M NTF4 NTNG1 NTRK3 NUDT11 NUDT19 NUF2 NUMBL NUPR1 NXN NXPH1 OAF OASL ODAD2 ODAD3 OLFM2 OLFML2A ONECUT1 OPHN1 OPN3 OPRL1 OR2B6 OR8G1 ORAI2 ORM1 OSBPL10 OSBPL3 OSBPL6 OSCP1 OTUB2 OTUD6B OVOL2 OXCT2 P3H2 P3H3 PABPC5 PACSIN3 PAK3 PAK6 PALM PALMD PANO1 PANX2 PANX3 PAOX PAPSS2 PARD3B PARD6B PARP10 PARP14 PATE2 PAX5 PBK PBLD PCBD2 PCCA PCDH10 PCDH7 PCDH8 PCDHA5 PCDHB4 PCDHB5 PCDHGA10 PCDHGA11 PCDHGA3 PCDHGA4 PCDHGA5 PCK2 PCOLCE PCOLCE2 PCP2 PCP4 PDE1A PDE1B PDE3B PDE4D PDE5A PDE8A PDGFC PDGFRA PDIK1L PDK4 PDLIM2 PDLIM3 PDLIM4 PDPN PDX1 PDZD2 PDZD4 PDZK1 PECR PEG10 PELI3 PERCC1 PEX11A PEX12 PEX5L PFKFB4 PGAM4 PGBD1 PGBD5 PGF PGLYRP2 PGLYRP3 PGLYRP4 PGM1 PGM5 PGR PHACTR2 PHETA2 PHEX PHF1 PHGDH PHLDA1 PHLDB2 PI3 PIBF1 PIGN PIK3CD PIK3R5 PIM1 PIP5K1B PITPNC1 PITPNM3 PIWIL4 PKIB PKNOX2 PLA2G10 PLA2G2F PLA2R1 PLAC1 PLAG1 PLAT PLAUR PLCB2 PLCB4 PLCE1 PLCL1 PLEKHA4 PLEKHD1 PLEKHF1 PLEKHG4B PLEKHG5 PLEKHH2 PLEKHO1 PLEKHO2 PLIN1 PLK2 PLPP6 PLXDC2 PLXNA2 PLXNA4 PLXND1 PMAIP1 PMM2 PNMA2 POLN POSTN POU2AF3 POU3F1 POU3F2 POU6F1 PP2D1 PPARA PPARG PPFIA4 PPFIBP2 PPM1E PPM1L PPP1R14C PPP1R18 PPP1R3C PPP1R3G PPP2R5B PPT1 PRDX3 PRICKLE1 PRICKLE2 PRIMA1 PRKAR2B PRKN PRKRA PROM1 PROSER2 PRPF3 PRPH PRR11 PRR15 PRR22 PRR29 PRR9 PRRT2 PRRT4 PRSS1 PRSS16 PRSS2 PRSS23 PRTN3 PRUNE2 PRXL2B PSAPL1 PSAT1 PSD PSPH PSPN PSTPIP2 PTER PTGER3 PTGER4 PTGES PTGES3L-AARSD1 PTGFR PTGS2 PTHLH PTN PTPN14 PTPN22 PTPRB PTPRCAP PXDC1 PYGL PYROXD1 QNG1 QPCT QTMAN RAB11FIP5 RAB27B RAB31 RAB34 RAB39B RAB43 RAB44 RAB6B RAB6C RAB6D RABAC1 RAC2 RAD50 RAET1E RAET1L RAG1 RAI2 RAMP3 RAPGEF3 RAPGEF4 RARRES2 RASD1 RASEF RASL10A RASL10B RASSF4 RBM38 RBM47 RBP5 RBPMS2 RCAN1 RCBTB2 RCN3 RCOR2 RDH12 RDH5 REEP1 REEP2 RELN RELT RENBP RETREG1 RFLNB RGL1 RGMA RGPD1 RGPD3 RGPD6 RGS14 RGS16 RGS2 RGS20 RHBDF2 RHOB RHOBTB1 RHOH RHOV RHPN2 RIBC1 RIMBP3B RIMKLA RIMS2 RIMS3 RIOX2 RIPOR3 RLN1 RLN2 RMDN2 RND1 RND2 RNF125 RNF150 RNF152 RNF157 RNF183 RNF225 RNLS ROR2 ROS1 RPF2 RPGRIP1 RPH3AL RPS6KA2 RPS6KA6 RRAGD RSL24D1 RTN4R RUMY1 RUMY3 RUMY4 RUSC2 S100A2 S100A4 S100A7 S100A7A S100P S1PR5 SACK1A SACK1C SACK1E SALL2 SAMD11 SAMD14 SAMD15 SAMD4A SAPCD1 SARS1 SASH1 SATB1 SATB2 SBK1 SCAMP5 SCARA3 SCD5 SCG5 SCGB2B2 SCIN SCNN1D SCNN1G SDC2 SDC3 SDCBP2 SDF2L1 SEC11C SEC14L2 SEC31B SEMA3A SEMA3C SEMA3D SEMA3E SEMA3G SEMA4F SEMA4G SEMA6A SEMA6B SEMA6C SEMA7A SEPTIN14 SEPTIN4 SEPTIN6 SEPTIN8 SERF1A SERF1B SERPINA11 SERPINA4 SERPINB5 SERPINB6 SERPINB9 SERPINE1 SERPINE2 SERPINF2 SERTAD4 SETBP1 SFN SFXN2 SGF29 SGK1 SGK2 SGK3 SGO2 SGPP1 SH2B2 SH2D3C SH2D4A SH3BGR SH3BP1 SH3GL3 SH3PXD2B SHANK3 SHF SHFL SHH SHISA2 SHISA4 SHISAL1 SHMT2 SIL1 SIRPA SIX2 SKAP1 SLC10A5 SLC11A1 SLC12A2 SLC14A1 SLC15A2 SLC15A3 SLC16A6 SLC16A7 SLC1A1 SLC1A2 SLC1A3 SLC1A4 SLC22A15 SLC24A2 SLC24A3 SLC25A21 SLC25A47 SLC26A2 SLC26A6 SLC27A2 SLC2A14 SLC2A3 SLC30A1 SLC30A7 SLC35A5 SLC35C1 SLC35D1 SLC35E4 SLC35G2 SLC38A3 SLC39A8 SLC3A2 SLC41A2 SLC43A1 SLC44A4 SLC4A10 SLC4A3 SLC5A8 SLC68A1 SLC6A14 SLC6A8 SLC6A9 SLC7A1 SLC7A11 SLC7A5 SLC7A7 SLC8A1 SLC9A4 SLCO2A1 SLCO3A1 SLCO4A1 SLFNL1 SLITRK4 SLITRK6 SLURP2 SLX1B SMAD9 SMARCA1 SMARCAL1 SMARCD3 SMC1B SMCO3 SMIM1 SMIM14 SMIM22 SMIM32 SMPDL3A SMTNL2 SNAI1 SNAI2 SNAI3 SNCAIP SNCG SNRPN SNTA1 SNX22 SNX5 SOAT1 SOCS1 SOCS3 SOWAHA SOWAHD SOX18 SOX2 SOX8 SOX9 SP6 SPAM1 SPARC SPATA33 SPATA46 SPATA7 SPATC1L SPATS2L SPDYE10 SPDYE11 SPDYE8 SPDYE9 SPEF1 SPINK5 SPMIP5 SPOCK1 SPRED3 SPRR2D SPRY3 SPSB2 SPSB4 SPTB SPTBN4 SRCIN1 SRL SSC4D SSPN SSTR3 SSTR5 ST6GAL1 ST6GALNAC1 ST6GALNAC6 ST8SIA1 ST8SIA4 ST8SIA6 STAG1 STAMBPL1 STAR STARD13 STAT6 STC1 STC2 STEAP4 STING1 STK31 STPG4 STRA6 STUM STX19 STX2 SUCLG2 SULT1A4 SUSD1 SVEP1 SYDE1 SYN1 SYNDIG1 SYNGR1 SYNGR3 SYNJ2BP-COX16 SYNPO SYNPO2 SYT10 SYT11 SYT13 SYT3 TACR2 TARS1 TAS1R3 TBC1D10C TBC1D26 TBC1D8B TBKBP1 TBX5 TBXAS1 TCEA1 TCEA2 TCEA3 TCF24 TCF4 TCF7L1 TCP11L1 TCTN2 TEKT2 TEKTIP1 TENM2 TENM3 TENM4 TENT5C TET1 TEX22 TGFB1I1 TGFB2 TGFBI TGFBR3 TGIF2-RAB5IF THBD THBS2 THEM5 THEMIS2 THG1L TIAM1 TICAM1 TIMP2 TLE4 TLR2 TM4SF1 TMC5 TMCC2 TMED8 TMEFF1 TMEM102 TMEM106A TMEM116 TMEM121 TMEM139 TMEM150C TMEM158 TMEM164 TMEM169 TMEM178A TMEM191B TMEM192 TMEM229B TMEM25 TMEM253 TMEM254 TMEM255B TMEM256 TMEM26 TMEM265 TMEM266 TMEM267 TMEM270 TMEM278 TMEM37 TMEM38B TMEM47 TMEM52 TMEM54 TMEM64 TMEM8B TMEM92 TMEM94 TMOD1 TMPRSS6 TMSB10 TMSB15A TMTC1 TNC TNFRSF10D TNFRSF11B TNFRSF13C TNFSF10 TNFSF15 TNNI1 TNNT1 TNS1 TOM1L1 TOP2A TOX2 TP73 TPK1 TPM1 TPPP3 TPRG1L TPTEP2-CSNK1E TRABD2A TRAF5 TRIB2 TRIB3 TRIL TRIM17 TRIM29 TRIM47 TRIM59 TRIM6 TRIM7 TRIM9 TRIP10 TRIP11 TRIP6 TRMT9B TRNP1 TRPM2 TRPM6 TRPV6 TSC22D3 TSEN15 TSEN34 TSNAXIP1 TSPAN1 TSPAN10 TSPAN12 TSPAN2 TSPAN5 TSPEAR TTBK2 TTC21A TTC34 TTK TUBA1A TUBA4A TUBB2A TUBB4A TUBB6 TUBB8B TUBE1 TUBG2 TXNDC5 TYMP TYRP1 UBE2L6 UBE2T UBL5 UGDH UGT1A1 UGT1A6 UGT1A7 UGT2B17 UGT3A2 ULBP1 ULBP2 UNC5B UPK1A UPK2 UPP1 UQCRHL USH1C USP35 USP51 VANGL2 VAT1L VAV3 VCAN VCX3A VCX3B VDR VEPH1 VGLL1 VGLL3 VILL VIM VLDLR VMO1 VMP1 VN1R1 VPS37D VSIR VSNL1 VTCN1 VWA5A WARS1 WASF1 WDFY4 WDR64 WFDC13 WFDC2 WIPF1 WLS WNT10A WNT10B WNT4 WNT5B WNT6 WNT9A WTIP WWC1 WWOX XDH XPOT XYLT1 YAP1 YARS1 YY2 ZBED11 ZBED3 ZBTB46 ZBTB47 ZBTB8A ZBTB8B ZC3H8 ZC4H2 ZCCHC24 ZDHHC14 ZDHHC22 ZFAND1 ZFAND4 ZFHX2 ZFP36L1 ZFP82 ZFYVE28 ZIC3 ZMAT4 ZMYM3 ZMYND10 ZNF132 ZNF185 ZNF22 ZNF280A ZNF33A ZNF343 ZNF385B ZNF415 ZNF441 ZNF462 ZNF483 ZNF488 ZNF493 ZNF506 ZNF518A ZNF518B ZNF569 ZNF570 ZNF584 ZNF608 ZNF655 ZNF66 ZNF662 ZNF682 ZNF716 ZNF721 ZNF727 ZNF732 ZNF763 ZNF775 ZNF846 ZNF85 ZNF93 ZNF98 ZSCAN18 ZSWIM4
Column: 13046_2024_3225_MOESM2_ESM.xlsx-MCF7FC1_5P0_05-Gene_symbol

Genes (2331): A1CF AADAC AAMDC AAR2 AARD AASDHPPT AASS ABCA1 ABCA10 ABCA13 ABCA4 ABCA7 ABCB10 ABCC3 ABCD3 ABCG1 ABHD12 ABHD17C ABHD3 ABI3 ABI3BP ABL2 ABRACL ABTB2 ABTB3 ACAD8 ACADSB ACAT2 ACBD7 ACLY ACOX2 ACP7 ACSL4 ACSM3 ACTR3C ACVR1C ADAM10 ADAM19 ADAM21 ADAM28 ADAM8 ADAMTS1 ADAMTS15 ADAMTS18 ADAMTS3 ADAMTSL4 ADARB1 ADARB2 ADAT1 ADGRA2 ADGRB3 ADGRD1 ADGRE1 ADGRF5 ADGRG1 ADGRG2 ADGRG6 ADGRL3 ADGRV1 ADIPOR1 ADM ADRB1 AFF1 AGER AGGF1 AGL AGO2 AGR2 AGTPBP1 AHCYL2 AHR AHRR AIP AJUBA AK5 AKIRIN1 AKT3 ALDH1L2 ALDH8A1 ALDOC ALG11 ALOX12B ALOXE3 ALPK2 ALS2CL AMIGO1 AMIGO2 AMOTL2 AMPD3 ANGEL1 ANGPT2 ANGPTL2 ANGPTL4 ANK2 ANK3 ANKRD1 ANKRD13A ANKRD13C ANKRD22 ANKRD24 ANKRD29 ANKRD30B ANKRD31 ANKRD33B ANKRD34A ANKRD49 ANKRD9 ANLN ANO2 ANO3 ANOS1 ANP32E ANTXR2 ANXA10 ANXA2 AP1S3 AP2A1 AP5Z1 APCDD1L APOBEC3B APOL1 APOL2 APOL3 APOOL AQP1 AQP11 AQR AR AREG AREL1 ARF6 ARHGAP11A ARHGAP18 ARHGAP20 ARHGAP28 ARHGAP29 ARHGAP33 ARHGAP5 ARHGDIB ARHGEF11 ARHGEF16 ARHGEF18 ARHGEF28 ARHGEF35 ARHGEF6 ARID1A ARID3A ARID4B ARIH1 ARK2C ARL1 ARL13B ARL14 ARL4D ARL5A ARL5B ARL6IP1 ARL8B ARMCX1 ARPC1A ARRDC3 ARRDC4 ARSB ARSG ARSJ ASAH2B ASAP1 ASB2 ASF1A ASIC3 ASRGL1 ATAD1 ATF2 ATF6B ATG2A ATG7 ATOH7 ATP11B ATP11C ATP2B1 ATP2C2 ATP5MG ATP5MGL ATP5PF ATP6AP2 ATP6V0A1 ATP6V0A4 ATP6V0C ATP6V1A ATP6V1B2 ATP6V1C1 ATP6V1C2 ATP6V1E1 ATP8B1 ATP8B3 AVPI1 AZGP1 B3GALT4 B3GNT4 B3GNT5 B3GNT7 B3GNT9 B4GALT2 B4GALT4 B4GALT6 BACE1 BAIAP3 BANK1 BARD1 BAZ1A BBC3 BBS2 BCAM BCL2 BCL7A BDKRB2 BDNF BEAN1 BEND6 BEST3 BICC1 BICDL1 BIK BIRC3 BLCAP BLID BLOC1S6 BMAL2 BMF BMP2 BMP4 BMPER BNIP2 BNIP3 BOD1 BPNT1 BPNT2 BRCA1 BRWD3 BTBD6 BTBD7 BTG1 C10orf67 C12orf43 C17orf67 C19orf73 C1D C1QL4 C1QTNF3 C1QTNF6 C1R C1orf116 C1orf162 C1orf53 C1orf56 C21orf58 C22orf23 C2CD3 C3AR1 C3orf52 C3orf70 C4BPB C5orf24 C5orf34 C6orf120 C6orf52 C6orf58 C7orf57 C8orf34 CA13 CA8 CABCOCO1 CACNB3 CACNB4 CACNG6 CACNG7 CACUL1 CADM4 CALCRL CALHM4 CALHM5 CALM2 CAMK1D CAMK2N1 CAMKMT CAMSAP2 CAPG CAPN6 CARD14 CARD16 CARMIL1 CARNMT1 CARS2 CASD1 CASP1 CASP4 CASTOR1 CATSPER1 CAV1 CAV2 CAVIN2 CAVIN3 CBFB CBL CBLN3 CBR3 CBX6 CCDC102A CCDC110 CCDC121 CCDC136 CCDC146 CCDC148 CCDC149 CCDC159 CCDC18 CCDC186 CCDC191 CCDC3 CCDC39 CCDC68 CCDC74A CCDC74B CCDC80 CCDC85B CCDC91 CCL2 CCL20 CCN1 CCN2 CCNA2 CCNB1 CCNB2 CCNB3 CCND1 CCNE1 CCNJ CCNT2 CCNY CCPG1 CCSER1 CCT6B CD109 CD14 CD22 CD2AP CD44 CD46 CD68 CD69 CD82 CDC14A CDC14B CDC14C CDC23 CDC27 CDC37L1 CDC42EP3 CDC50B CDC6 CDCA5 CDH11 CDH13 CDH2 CDH3 CDK14 CDK15 CDK19 CDK8 CDKL1 CDKL5 CDKN2D CDKN3 CDYL2 CEACAM1 CEACAM19 CEBPD CELSR1 CELSR3 CEMIP CENPA CENPH CENPP CENPQ CEP135 CEP15 CEP43 CEP89 CEP97 CES2 CES3 CFAP184 CFAP206 CFAP251 CFAP299 CFAP43 CFAP53 CFAP96 CFB CFDP1 CFH CFL2 CFP CGN CHAC1 CHD3 CHDH CHIC1 CHM CHML CHMP2B CHPT1 CHRAC1 CHST12 CHST14 CHST4 CHST6 CHST9 CHSY1 CHSY3 CIART CIC CIRBP CISD1 CISH CITED1 CITED2 CKAP2L CLCF1 CLDN1 CLDN12 CLDN4 CLDN7 CLIC4 CLIC5 CLIP4 CLK1 CLMP CLOCK CLTRN CMKLR2 CMPK2 CMTM6 CNGA1 CNIH1 CNIH3 CNKSR1 CNN1 CNN3 CNOT6 CNTNAP5 COBL COG2 COL11A1 COL12A1 COL13A1 COL15A1 COL16A1 COL17A1 COL1A1 COL3A1 COL4A4 COL5A2 COL6A1 COL7A1 COMMD10 COMMD8 COPS5 COQ10A COQ10B CORO1A COX20 CPEB3 CPEB4 CPED1 CPM CPNE3 CPOX CPTP CREB3L1 CREB3L4 CREB5 CREBL2 CREBRF CREG1 CREM CRIM1 CRISPLD2 CRTC1 CS CSF1 CSF2 CSF3 CSGALNACT1 CSMD3 CSPG4 CSPG5 CSRNP1 CSRP1 CST1 CST4 CT83 CTH CTHRC1 CTPS2 CTSE CTSF CTSK CTSV CTXN2 CUBN CUL4B CXADR CXCL1 CXCL2 CXCL5 CXCL8 CYB5D1 CYB5R4 CYBB CYBRD1 CYCS CYP11A1 CYP1A1 CYP1B1 CYP24A1 CYP27A1 CYP2J2 CYP2R1 CYP51A1 CYP7B1 CYRIB CYSTM1 CYTL1 DAAM2 DAB2IP DAG1 DAPK2 DBT DCAF16 DCAF17 DCAF6 DCBLD2 DCK DCLK1 DCP1B DCP2 DCTD DCTN2 DCUN1D1 DCUN1D5 DDAH2 DDB2 DDI2 DDN DDR1 DDTL DDX18 DDX60 DENND1B DENND1C DENND2A DENND2C DENND5A DENR DEPDC1 DEPP1 DFFB DGKE DGKH DGKI DHCR24 DHCR7 DHRS1 DHRS2 DHRS3 DIPK2A DKK1 DKK2 DLAT DLD DLEC1 DLG2 DLG5 DLX3 DMBT1 DMXL2 DNAAF4 DNAH1 DNAH10 DNAH11 DNAI7 DNAJB2 DNAJC1 DNAJC10 DNAJC12 DNAJC22 DNAJC24 DNAJC25 DNAJC27 DNAL4 DOCK8 DOK6 DPP4 DPY19L1 DPY19L4 DPYSL3 DRC3 DRC8 DRP2 DSC2 DSE DTX4 DUOX1 DUSP1 DUSP10 DUSP18 DUSP19 DUSP2 DUSP22 DUSP8 DYNAP DYNC1I1 DYNC1LI2 DYNLT2B DYRK1B DYSF DZIP1 E2F2 E2F3 E2F4 E2F6 E2F7 E2F8 ECSCR ECSIT EDIL3 EDN1 EEA1 EEIG2 EFCAB5 EFEMP1 EFEMP2 EFHD2 EFR3A EGLN3 EGR1 EGR3 EHBP1 EI24 EIF1AX EIF4EBP2 EIF5A2 ELAPOR1 ELF3 ELK3 ELL2 ELMO1 EME1 EML1 EMP1 EMP2 ENAH ENAM ENDOD1 ENKD1 ENKUR ENO4 ENOX1 ENTPD1 ENTPD2 ENTPD7 ENTREP1 EOGT EOLA1 EPAS1 EPB41L3 EPG5 EPHA5 EPHB2 EPHX2 EPS8L1 EPSTI1 ERBIN ERICH3 ERLIN1 ERMAP ESPL1 ESR1 ESRP1 ESRRG ETFBKMT ETV5 EVI2A EVI5 EXOC6 EYS F2R F2RL1 F2RL2 FABP4 FAM107A FAM110A FAM111B FAM117A FAM117B FAM120C FAM133A FAM13A FAM149B1 FAM174C FAM20C FAM216A FAM221A FAM222B FAM234B FAM89A FAM89B FAM91A1 FAM9B FANK1 FASTKD5 FAT4 FBF1 FBN1 FBXL14 FBXL17 FBXO15 FBXO22 FBXO25 FBXO28 FBXO32 FBXO36 FBXO43 FBXO47 FBXO9 FBXW4 FCF1 FCGR2B FCHO2 FCMR FCRLB FECH FER FERMT3 FEZF1 FGD4 FGF20 FGFRL1 FHAD1 FIG4 FILIP1 FITM2 FKRP FLT1 FMN2 FMNL1 FMOD FNDC3B FNDC4 FNDC5 FOSB FOXA2 FOXF2 FOXN3 FOXO1 FOXO3 FOXP1 FOXP2 FOXQ1 FOXR2 FRK FRMD3 FRMD6 FRRS1 FRY FRYL FSIP2 FST FSTL3 FTH1 FUS FUT8 FXN FXYD6 FZD1 FZD2 FZD5 FZD6 G3BP2 GAB1 GABRG1 GABRR2 GALC GALNT1 GALNT10 GALNT12 GALNT18 GAREM1 GAS2L1 GASK1B GATA6 GATAD2B GATM GBP2 GBP4 GBP5 GCAT GCC2 GCH1 GCLM GDAP1 GDF11 GDF15 GDF9 GDPD3 GEMIN8 GEN1 GFOD1 GFPT1 GFPT2 GGCT GGCX GGPS1 GGT5 GID8 GINS1 GINS3 GIT1 GJA1 GJC1 GK5 GLB1L GLCCI1 GLI2 GLIPR1 GLP2R GLT8D1 GLYR1 GMPR GNAQ GNAZ GNB3 GNB4 GNG11 GNGT2 GNPNAT1 GNRH1 GOLGA6L9 GOLM2 GOLPH3 GOLT1B GPATCH2L GPC4 GPC5 GPD1L GPKOW GPM6A GPNMB GPR137B GPR137C GPR155 GPR156 GPR157 GPR158 GPR17 GPR180 GPR39 GPR55 GPR63 GPR65 GPR68 GPR75 GPR83 GPRC5A GRAMD1B GRAMD1C GRB10 GREM2 GRHL1 GRIK2 GRK3 GRM5 GRPR GRTP1 GSDMC GSG1 GSR GTF2A1 GTF2B GTF2IRD1 GTF3A GTPBP8 GUCA1B GUF1 GXYLT2 GZMA H1-0 H1-10 H2AX H2AZ2 H3-3B H4C8 H6PD HABP4 HACD2 HAGHL HAL HAND1 HAS3 HAT1 HBP1 HCFC1R1 HCLS1 HDAC5 HECA HERPUD2 HES1 HES2 HES4 HEY1 HHAT HIC2 HIGD1A HINT3 HIPK3 HIRIP3 HIVEP1 HIVEP2 HK2 HKDC1 HLA-B HLA-DMB HMBOX1 HMGA1 HMGA2 HMGB2 HMGB3 HMGCR HMGCS1 HMGN2 HMMR HNRNPA0 HNRNPA2B1 HOXB3 HOXB5 HOXB6 HOXB7 HOXC5 HOXC8 HOXD1 HPGD HPS5 HRAS HS6ST2 HS6ST3 HSD11B2 HSD17B12 HSD17B13 HSD17B2 HSD17B6 HSD3B7 HSDL1 HSPA13 HSPA6 HSPG2 HTR1F ID2 ID3 IDE IDH2 IDI1 IER3IP1 IER5L IFI44 IFIT1 IFIT2 IFIT3 IFNLR1 IFT172 IFT22 IFT80 IGFBP3 IGFBP4 IGSF5 IGSF9B IKBKE IKZF3 IL12A IL13RA2 IL15RA IL16 IL17RB IL17RD IL18R1 IL1RAP IL6 IL7 IL7R ILDR2 ILRUN IMPACT IMPDH1 INHBA INIP INPP4B INSC INSIG1 INSL4 IQCK IQGAP2 IQGAP3 IQUB IRF2BP2 IRF2BPL IRS1 ISCU ISG20 ISG20L2 ISM1 ISOC1 ITGA10 ITGA3 ITGA6 ITGAV ITGB3 ITGB5 ITGBL1 ITIH4 ITM2A ITPR1 ITPR2 ITPRIPL2 JAG1 JMY JPH4 JPT1 JUN JUNB JUND KANK2 KATNAL1 KCNAB3 KCNE1 KCNIP3 KCNJ12 KCNK2 KCNN4 KCNRG KCNU1 KCTD3 KCTD4 KDELR3 KDM4D KDR KEAP1 KHDC1 KHDRBS2 KHK KIAA0040 KIAA0825 KIAA1191 KIAA1755 KIF14 KIF20B KIF21B KIF2C KIF5C KIF6 KIRREL3 KISS1 KITLG KLF10 KLF11 KLF13 KLF2 KLF3 KLF4 KLF5 KLF6 KLF9 KLHDC1 KLHDC10 KLHDC8B KLHDC9 KLHL2 KLHL22 KLHL25 KLHL27 KLHL32 KLHL4 KLHL41 KLHL8 KMT5C KNL1 KNSTRN KPNA4 KRABD2 KRCC1 KRT34 KRT7 KRT79 KRT80 KRTAP4-11 KRTAP4-8 KRTAP4-9 KRTCAP3 KSR2 KTN1 KYNU L1CAM LACTB2 LAMA1 LAMA3 LAMB4 LAMC2 LAMP2 LAMP3 LAMTOR1 LANCL1 LARP6 LASP1 LAT2 LBR LCK LCLAT1 LCOR LCP2 LCTL LDAF1 LDLR LENG9 LEPR LFNG LGALS1 LHX4 LHX9 LIAT1 LIFR LIMCH1 LIMD1 LINGO2 LIPA LIPH LIPT1 LLGL2 LMAN1 LMBR1 LMBRD2 LMO1 LMO7 LMOD3 LMTK2 LNP1 LOC728392 LOC728743 LONRF1 LOXL1 LPL LPP LRG1 LRIG1 LRP12 LRP1B LRRC34 LRRC36 LRRC39 LRRC46 LRRC58 LRRC7 LRRC73 LRRC8B LRRCC1 LRRIQ1 LRRIQ3 LRRN4 LRTOMT LSM11 LSM14B LSMEM1 LSR LTB4R2 LTBP1 LTBP2 LTBP3 LUC7L2 LURAP1L LYN LYPLA2 MACROD2 MAD2L1 MAEL MAGEB2 MAGI2 MAK16 MAL2 MAML1 MANBA MANEA MANEAL MAP1B MAP2 MAP2K3 MAP3K1 MAP3K13 MAP3K8 MAP3K9 MAP7 MAP9 MAPK1IP1L MAPK6 MAPK8 MAPKAP1 MAPKAPK2 MAPRE1 MAPRE2 MARK2 MARS2 MAST4 MAT1A MAT2B MATN3 MAVS MBD5 MCEMP1 MCF2L MCF2L2 MCU MDFIC MDN1 MED13L MED30 MEF2C MEGF11 MEIS3 MEMO1 METTL14 METTL27 METTL2B MEX3B MFAP1 MFAP3 MFHAS1 MFSD2A MGAT2 MGAT5 MGAT5B MGLL MICALL2 MICB MICU3 MIER3 MIGA1 MILR1 MIMS1 MINDY2 MITF MKRN3 MKX MLPH MMP1 MMP10 MMP13 MMP14 MMP9 MOB3A MPDZ MPND MPP2 MPP7 MPZ MPZL2 MRC2 MRFAP1L1 MROH6 MROH8 MSANTD4 MSS51 MTA1 MTDH MTERF3 MTHFD2L MTMR6 MTMR7 MTMR9 MTSS2 MTUS1 MUC15 MUTYH MYB MYBL1 MYC MYCBP2 MYCT1 MYEOV MYH16 MYL12B MYL2 MYO5A MYPN N4BP1 NAA15 NAPEPLD NAPG NAT16 NAT2 NAV2 NBEAL1 NBN NCF2 NCK1 NCKAP1 NCKAP1L NCKAP5 NCOA7 NCR3LG1 NCS1 NCSTN NDRG2 NDRG4 NECTIN3 NEDD1 NEDD9 NEK2 NEK4 NEK6 NEK8 NEMP1 NES NET1 NEURL1B NFATC4 NFKBIE NFYB NGEF NGF NHS NIM1K NIPAL1 NIPAL3 NKD1 NKIRAS1 NKIRAS2 NLGN1 NNMT NOG NOL6 NOLC1 NOTCH1 NOX5 NPAS2 NPHP1 NPL NPR2 NPTN NPTXR NR4A2 NR4A3 NR5A2 NR6A1 NRAS NRDC NREP NRP1 NRROS NRXN3 NSL1 NT5E NT5M NTN4 NUAK2 NUBP1 NUCKS1 NUDT16L1 NUDT4 NUDT6 NUF2 NUMBL NUP54 NUP58 NUTF2 NXPE3 NYAP2 NYNRIN OARD1 OAS1 OASL OAT OBSCN ODAPH OLAH OLFML2A OLFML2B OMG ORAI3 OSBPL3 OSCP1 OSGEPL1 OSGIN2 OSMR OSR2 OSTM1 OTOGL OTUB2 OTUD4 OXA1L OXCT2 OXR1 P2RY10 P4HA1 PADI1 PADI3 PAEP PALLD PALS1 PAN2 PANK3 PAPPA PAPSS2 PAQR3 PAQR8 PARD3B PARD6A PARD6B PARP2 PARVA PATJ PATZ1 PAWR PAX8 PBDC1 PBK PBX1 PCBP3 PCDH10 PCDH15 PCDH20 PCDH7 PCDH9 PCDHA3 PCDHA4 PCDHAC1 PCDHGB2 PCED1B PCGF6 PCID2 PCLAF PCLO PCMTD1 PCSK6 PDCD4 PDE12 PDE2A PDE3A PDE3B PDE4D PDE5A PDE6D PDE7B PDE8B PDE9A PDGFA PDGFB PDGFD PDHX PDK4 PDLIM2 PDLIM5 PELI1 PER2 PER3 PEX12 PEX19 PFKFB2 PGAP2 PGM2L1 PGR PGRMC2 PHACTR1 PHACTR3 PHF14 PHF2 PHF6 PHLDA1 PHLPP2 PI4K2B PIGM PIGX PIH1D2 PIK3C2B PIK3CB PIK3R1 PIK3R3 PIM1 PIP4K2C PIP4P2 PITPNM3 PITX2 PIWIL4 PJA1 PJA2 PKD1L1 PKD1L2 PKP2 PLAC8 PLAU PLAUR PLCB4 PLCXD2 PLEKHA5 PLEKHA8 PLEKHB1 PLEKHG4 PLEKHG5 PLEKHO1 PLK1 PLK2 PLK4 PLLP PLPP3 PLPP4 PLS1 PLXDC2 PLXNA1 PLXNB3 PM20D2 PMAIP1 PMEPA1 PMFBP1 PMM2 PNO1 PNRC2 POGK POGLUT3 POLA2 POLE3 POLR2C POLR3G POMK POU2F3 POU6F1 PPARA PPARGC1A PPFIA2 PPIL6 PPIP5K2 PPM1G PPM1H PPM1L PPM1N PPME1 PPP1CC PPP1R12A PPP1R14C PPP1R15B PPP1R1C PRDM1 PRDM5 PRDM8 PRELID3A PRG2 PRICKLE2 PRICKLE4 PRKACB PRKAG2 PRKCE PRKG1 PRLR PRNP PROCA1 PROX1 PRPF4 PRPSAP2 PRR12 PRR16 PRRG1 PRRG4 PRRT2 PRRX1 PRXL2B PSD3 PSG4 PSMC3IP PSME3 PSTPIP1 PTCHD1 PTGER2 PTGER4 PTGES PTGS2 PTH1R PTHLH PTK2 PTK2B PTN PTPN12 PTPN6 PTPN7 PTPRA PTPRB PTPRH PTPRM PTPRS PTPRZ1 PTS PUDP PUM2 PUS7L PWWP3B PXK PXMP4 PXN PYGB PYGO1 QSER1 QTMAN RAB13 RAB14 RAB17 RAB1A RAB27B RAB30 RAB31 RAB36 RAB38 RAB40B RAB9B RABGAP1L RAC3 RACGAP1 RAD9B RAET1L RAMP1 RAP1A RAP1B RAP1GAP RAP2A RAP2B RAP2C RAPGEF4 RAPGEF5 RAPGEFL1 RASA2 RASA4 RASGRF1 RASGRP1 RASGRP3 RASL11A RASSF1 RASSF3 RASSF7 RASSF9 RBAK RBFOX3 RBM11 RBM19 RBM23 RBM43 RBM44 RBM8A RBMS1 RBMS2 RCAN1 RCCD1 RCN2 RCSD1 RDX RECK REEP1 REL RELL1 RELL2 RELN REN REP15 RERG RESF1 RETREG1 RFC3 RFC5 RFX1 RGL1 RGL3 RGS10 RGS16 RGS18 RGS2 RGS4 RGS5 RGS7 RHBDD3 RHOB RHOU RIBC1 RIMS1 RIMS2 RIN2 RINL RIPOR3 RITA1 RNASE1 RNASEL RND3 RNF103 RNF121 RNF13 RNF144B RNF150 RNF217 RNF32 RNF38 RNFT1 ROBO1 ROPN1L RP1L1 RP2 RPA2 RPE RPL13A RPRD1A RPS25 RPS6KC1 RPS6KL1 RRAS2 RRN3 RSAD2 RSPRY1 RSRC1 RTL5 RTN3 RUFY2 RUNDC3B RUNX2 RXRA RYR2 S100A2 S100A3 S100A4 S100A6 S100G S100PBP S1PR1 S1PR3 SAA1 SAMD12 SAMD13 SAMD5 SAMD8 SAMHD1 SAMSN1 SAMTOR SANBR SAR1B SARAF SARDH SARM1 SATB1 SAYSD1 SBF1 SBK1 SBSN SCARA3 SCARB2 SCEL SCG2 SCG5 SCIN SCN1B SCN9A SCO1 SDC2 SDC4 SEC24A SEC63 SECTM1 SELENOI SELENOT SELL SEMA3A SEMA3B SEMA3C SEMA3D SEMA3E SEMA3G SEMA4B SEMA4C SEMA5A SEMA6A SEMA7A SERINC1 SERPINB7 SERPINE1 SERPINE2 SERPINF1 SERPINH1 SESN3 SETD7 SFXN1 SGK1 SGMS2 SGTB SH2D1B SH2D3A SH2D3C SH2D5 SH3BGRL2 SH3PXD2A SHANK2 SHCBP1 SHISA2 SHISA3 SHISA9 SHISAL1 SHLD2 SHOC1 SHROOM3 SIGLEC15 SIK1 SIX4 SKAP1 SKIL SLAIN2 SLC16A1 SLC16A12 SLC16A14 SLC16A3 SLC16A7 SLC19A2 SLC1A3 SLC25A15 SLC25A21 SLC25A22 SLC25A30 SLC25A32 SLC26A4 SLC26A6 SLC27A2 SLC2A10 SLC2A4RG SLC30A9 SLC35A5 SLC35C1 SLC35D1 SLC35F5 SLC36A1 SLC37A2 SLC38A1 SLC38A12 SLC39A14 SLC39A6 SLC39A8 SLC3A1 SLC40A1 SLC41A2 SLC43A2 SLC44A3 SLC44A5 SLC45A4 SLC46A3 SLC4A10 SLC4A4 SLC50A1 SLC60A2 SLC66A3 SLC67A2 SLC68A1 SLC6A8 SLC6A9 SLC7A1 SLC7A11 SLC7A2 SLC7A5 SLC9A2 SLCO3A1 SLCO4A1 SLITRK5 SMAD3 SMAD7 SMAP2 SMC4 SMCO2 SMIM15 SMIM29 SMOX SMPDL3B SMURF1 SNN SOAT1 SOBP SOCS3 SOD2 SOWAHC SOX5 SOX6 SOX9 SPACA6 SPACA9 SPAG8 SPAST SPATA6L SPDL1 SPEF2 SPEG SPIN4 SPINT1 SPNS2 SPRING1 SPRY2 SPSB1 SPSB2 SPTB SPTBN5 SPTY2D1 SPX SQLE SQSTM1 SRC SRCIN1 SRGAP3 SRGN SSH2 SSPN SSR1 SSTR2 SSX2IP ST18 ST6GALNAC1 ST6GALNAC3 ST6GALNAC5 ST7 STAC3 STAG1 STAG2 STARD4 STAT3 STAT4 STC1 STK17A STK35 STK38L STON2 STOX1 STOX2 STPG1 STX1A STXBP6 SUCLG2 SUCNR1 SUCO SUFU SUV39H2 SWAP70 SYBU SYCP2 SYNC SYNE1 SYNGR3 SYNJ2 SYNPO SYNPO2 SYPL1 SYT11 SYT12 SYT13 SYTL5 TAF1A TAF2 TAF3 TAF5 TAFA3 TAGLN TAX1BP1 TBC1D13 TBC1D15 TBC1D2 TBC1D20 TBC1D22B TBC1D26 TBC1D5 TBCEL TBX6 TCAF2 TCF7L2 TCP11 TCP11L2 TCTN1 TCTN2 TDG TDRD6 TEAD1 TENM1 TENM2 TENM4 TENT4B TENT5A TESC TESMIN TFAM TFAP2C TFB2M TFCP2L1 TFEC TFPI2 TFRC TGFA TGFB1 TGFB2 TGFBR1 TGIF1 THAP12 THAP6 THAP9 THBD THBS3 THBS4 THNSL1 THOC6 THRB THSD7B TIAM2 TIMCC TIMP3 TIMP4 TIPE3 TJP3 TLCD4 TLK1 TLL2 TLN2 TLR3 TLR9 TM4SF1 TMA16 TMA7 TMBIM6 TMC5 TMCC3 TMED5 TMED8 TMEM106A TMEM106C TMEM131 TMEM135 TMEM140 TMEM150C TMEM158 TMEM161B TMEM169 TMEM17 TMEM171 TMEM178A TMEM187 TMEM198 TMEM200B TMEM201 TMEM229B TMEM236 TMEM237 TMEM243 TMEM25 TMEM250 TMEM272 TMEM38B TMEM41A TMEM41B TMEM43 TMEM45A TMEM47 TMEM50B TMEM63C TMEM64 TMEM74 TMEM8B TMEM9 TMEM91 TMPO TMPPE TMT1B TMTC3 TNC TNFAIP3 TNFRSF10B TNFRSF10D TNFRSF11B TNFRSF1B TNFRSF25 TNFRSF9 TNFSF13B TNFSF18 TNFSF4 TNIK TNIP3 TNKS2 TNPO1 TNPO2 TNRC6A TNS1 TOB1 TOP2A TOR1AIP2 TOR3A TOX2 TPM2 TPST1 TRAF1 TRANK1 TRAPPC6A TRAPPC6B TRIB1 TRIM23 TRIM37 TRIM38 TRIM7 TRIR TRMT10A TRPC3 TRPC4 TRPC6 TRPM4 TRPM6 TRUB1 TSC22D1 TSC22D3 TSNAX TSNAXIP1 TSPAN1 TSPAN12 TSPAN13 TSPAN2 TSPAN8 TSPOAP1 TTC19 TTC21A TTC21B TTC33 TTC7B TTK TTLL1 TTLL5 TTLL6 TUBB3 TUBB4B TUFT1 TULP3 TULP4 TWF1 TXK TXNIP TXNRD1 TYW3 UAP1 UBA7 UBALD2 UBAP1 UBE2B UBE2C UBE2D2 UBE2G1 UBE2J1 UBE2L6 UBE2V1 UBE2V2 UBE2W UBIAD1 UBR7 UCN2 UCP2 UEVLD UFC1 UGCG UHMK1 ULBP2 UNC13B UNC5B UNC5CL UQCC2 UQCC6 URM1 USF3 USP12 USP14 USP18 USP19 USP37 USP49 UST UVRAG UXS1 VAPA VCAN VCF1 VEGFA VEGFC VEZF1 VGLL4 VIM VIPAS39 VN1R1 VNN1 VPS13B VPS26C VPS33A VPS36 VRK1 VSIG1 VSIG2 VSIR VSNL1 VSTM1 VSTM5 VTA1 VTI1A VXN WARS2 WASHC4 WDFY1 WDFY3 WDR17 WDR72 WDR82 WDSUB1 WFDC3 WNK4 WNT1 WNT3 WNT7B WNT8B WTIP WWC1 WWC2 XIRP2 XKR6 XPOT XXYLT1 YAP1 YES1 YIPF2 YME1L1 YPEL1 YPEL4 YRDC YTHDF3 YWHAZ YY2 ZBED11 ZBED6 ZBTB10 ZBTB12 ZBTB2 ZBTB34 ZBTB37 ZBTB38 ZBTB46 ZBTB7B ZC2HC1C ZC3H6 ZC3HAV1L ZCCHC10 ZCCHC14 ZCCHC2 ZCWPW1 ZCWPW2 ZDHHC20 ZDHHC23 ZDHHC6 ZDHHC7 ZEB2 ZFAND2A ZFP1 ZFP2 ZFP3 ZFP37 ZFYVE21 ZFYVE26 ZMIZ1 ZMPSTE24 ZMYND8 ZNF106 ZNF124 ZNF138 ZNF215 ZNF239 ZNF248 ZNF260 ZNF311 ZNF365 ZNF385B ZNF41 ZNF419 ZNF429 ZNF43 ZNF432 ZNF451 ZNF460 ZNF462 ZNF467 ZNF490 ZNF493 ZNF497 ZNF501 ZNF506 ZNF524 ZNF525 ZNF532 ZNF540 ZNF566 ZNF573 ZNF582 ZNF605 ZNF620 ZNF639 ZNF660 ZNF665 ZNF680 ZNF688 ZNF695 ZNF718 ZNF765 ZNF780B ZNF782 ZNF793 ZNF804A ZNF81 ZNF813 ZNF85 ZNF91 ZRANB1 ZSCAN12 ZSWIM1 ZW10 ZXDA
Column: 13046_2024_3225_MOESM2_ESM.xlsx-M231FC1_5P0_05-Gene_symbol

Paper: PMC11577812 (part 1 of 2)
